Paper: PMC5454042
Gene lists read by software from the paper's tables and supplementary files (Rummagene). Names were converted to human gene symbols, whatever the organism studied; row order is not kept.

Column: Table_2.DOCX-0-Unnamed_0
Caption: Click here for additional data file
Genes (6): CMA1, CPA3, IL10, MMP2, PROM1, TPSAB1
